Source: Rummagene, which extracts columns of genes from supplementary tables. Genes are given as human symbols even where the study used another organism, and not in the table's order.

Genes (6): NR1H3 APOE APOA1 NR1H2 PPIA MRPS10
Column: v1.xml-Table_1-GeneSymbol

Paper: PMC3255460
